Gene lists read by software from the paper's tables and supplementary files (Rummagene). Names were converted to human gene symbols, whatever the organism studied; row order is not kept.

Genes (698): NCR3LG1 COL17A1 D2HGDH APOC1 SPATA33 ASTN2 NFAT5 LRRC32 FOXO1 ZFPM2 ZSWIM6 PDGFD ZEB2 ZNF652 PSORS1C1 TBC1D1 JAG1 PLOD2 ASIP HLA-DQA1 SLC22A2 MOB3B ADO SUGCT AGAP5 CDC123 MAPKAPK5 ATAD5 CDC42EP3 GCK MSRB1 WT1 MPIG6B RBM46 F7 SPTBN2 ICA1L PLEKHG1 MIA3 ARMC2 DLK1 MAP2K5 KCND3 TTC29 NAV1 BACH2 GFI1B TFAP2D OTULIN PSMB9 SCRT1 PACSIN2 ARHGAP10 FGG UNC5C NEDD1 TSPAN15 TSBP1 ACE SCN5A RMC1 INSM2 ZDHHC18 F2 CLU PEX14 CCND3 KLHL42 ARHGEF26 FANCL JPH2 EPHA3 DYRK4 TTN GTF2IRD1 CUL4A GDF5 ZZEF1 PHB1 RPP21 TCF4 APOE FXN RANBP17 KLF14 EHBP1 HHIPL1 AOPEP PAM FBN2 KCNQ1 SLC19A2 HDAC7 CRADD LRRC10B FTO XKR6 ABCA8 TTC32 LIPA AFAP1 TOX3 GSDMB SH3BGRL3 COG6 ZNF521 CARMIL3 RUVBL1 AFAP1L2 BTN2A1 CCN2 UBASH3B PLPPR1 RELN PID1 KCNK5 COBLL1 PRKN PRKAG2 FOXD2 LSP1 MPPED2 HSF2BP SF3A3 CYP19A1 ANKRD55 FLRT2 PALM2AKAP2 MAPK3 UBE2E2 NBEAL1 PLCE1 SCMH1 TH EPS15L1 PODXL ZDHHC16 SI XRN2 CCDC146 PECAM1 SMAD7 LPA BNC2 TNPO3 RTF1 ENPEP TLE4 GNG7 SNX10 HNF1B MAPK1IP1L SPOCK1 BMPR1B HLA-C PKHD1 IRF2BPL ZC3H11B FES ADGRV1 NDUFAF6 EXOG KCNN2 SMG6 ADAMTS13 LPAR1 DTL GALNT16 CAPN9 PTPN22 ECRG4 INPP5B OSR1 TWIST1 TGFB1 IL2RA SMCO4 CSGALNACT1 ZNF385B RILPL2 C1GALT1 SCN10A L3MBTL1 VDAC3 ERAP1 STRBP TTL TNFSF12 CTRB2 HLA-B CRTC1 NOTCH4 SLC4A7 ABHD16B IL4R RUNX3 SIRT1 ZNF444 GPSM1 TSLP FHL5 CABCOCO1 ADRA2A LPP SLC25A13 CPNE4 FAF1 ZBTB10 KIAA2013 HIVEP2 TPPP ATP2B1 CDKN1A TRIB1 ARID5B SORCS3 CD81 SUN1 CSF2 PDILT NR3C1 CACHD1 TSPAN14 IL18R1 ZFHX3 CAV1 CDC27 HLA-A HORMAD1 CR1 TCF21 CLIC6 SSPN SLC43A3 UBE3C FERMT1 NCOA7 ATXN1 COLGALT2 SNX17 ABHD17C SYK ADRB1 BCAS3 TOX2 PIEZO1 OPA1 MLLT10 KRT5 PRDM16 BCL2L1 SLC2A2 KLF13 ATP23 MARK3 EYA4 GRN VWF MYO5C TCF7L2 MACF1 DOCK6 INO80 CPSF6 REG4 MICA CTXND1 GNAS ARHGAP26 EBF1 MRPS6 USP38 ABHD2 PML AGBL2 VPS13C LY86 NGF HAND2 WNT3A SMAD3 PDE10A BRWD1 FAM241B METTL4 ANO3 SLC30A8 RIT2 GATA3 RMDN2 RBCK1 IL33R MAST4 EVX1 PDCD6 AEBP2 JAZF1 HNF1A GLB1 TUSC3 KPNA2 MSRA PRRX1 AKAP6 MTNR1B COL4A2 DSG4 UCKL1 CLINT1 ADAMTS7 NOS3 TMEM232 MS4A4A ZFP36L1 SMUG1 ZNF831 SLX4IP PLA2G12A CKAP5 ADK CLEC14A TRIM36 NECTIN2 FOXL1 CHD1L ST6GAL1 RPAP2 PRKCB PLEK MAPK4 AP5B1 FGF6 SYMPK CALCB KIFAP3 ADCY1 AMPD3 MS4A4E ARRDC1 ADPRHL1 BCL11B NKX6-1 PURG ZSCAN9 COX18 MSL2 MRAS COL4A1 SRR STAT4 CASZ1 EVI5 NR1H2 BMP1 DGKB TUSC1 CLIC4 GUCY1A1 ATXN2 CDC16 HMGA2 IFI30 POU2AF1 EBF2 TRIM29 CTDP1 MAP2K6 RAB10 MAP2K7 GJA8 FER OR4C12 ANAPC5 ARHGAP42 ACAN SH3PXD2A IL21R SUGP1 TGFA KCNE2 AMBRA1 PIK3CG F11 UQCC6 LINGO2 FURIN PITX2 TTLL7 GTF2I XPO6 HSF2 LEF1 RAMP3 SIK3 ZNRF3 CBLC KL CHRNA5 GBGT1 SLC44A2 THADA GLIS3 GCSH CELSR2 DCAF12 CACNA1H PAX9 TMED4 IGF2BP1 EHBP1L1 ADCY9 UQCR10 MOV10 SLC7A10 LPL SBNO2 FBXL13 CTLA4 PREX1 RAD50 OPRL1 CDKAL1 ITPKA SOX5 PRKAG3 ZNF775 CLDN18 FXR2 PDZRN4 GGT7 TBX3 PEAK1 OPN1SW ADCY5 EMSY CEP68 CETP BICC1 BCDIN3D VGLL2 GNPDA2 WNT2B HOXA13 MCUB CACNB2 MAPT CIZ1 MED13L BLM CACNA1D FAM185A ARHGAP24 RFLNA MRPS27 KCNK3 ATP1B1 ATP5MG FGF5 TTC21B EXT1 MAD2L1 TMEM18 ACSL1 CELA3B CDH13 RAC1 EML2 TET1 AUTS2 WFS1 LRP1 KCNA10 PHIP ACSS2 EXD1 MAFA CEBPB TBX5 RAB3GAP2 HKDC1 TGFBR2 CITED2 BEND3 CCR6 IRAG1 HCN4 PHACTR1 CCDC71L OS9 ZPR1 AOC1 EDNRA MYBPC2 RSRC1 TCF23 SPRY1 KCNJ11 MOBP ITGB8 POU3F1 STAB2 TYK2 MUC5AC PACSIN1 ANK1 LRIG2 DACH1 C17orf67 LGR4 TDG ANKRD11 PLCG2 MAP9 SLC7A1 PHF23 CNTFR NPR3 SH2B2 LRP4 VEGFA CXADR KIAA1328 SLC22A7 PAX5 UBQLN4 CKB NPNT HBEGF NMBR GJA1 APOB PEX2 PKP4 CHST1 PROX1 HAUS8 CPEB4 HHEX RSPO3 VSTM4 MYC MEF2D IFNGR2 VPS8 RBM6 DHODH SNX11 EMILIN1 SLC9B1 PHLDB2 PRDM6 MAD1L1 SPRYD3 PAPPA CAND2 OR9Q1 MRPL21 GRB14 BIN1 COL11A1 HTR4 NRXN3 FN1 ETS1 APOLD1 TRAF3 SMARCA4 ZBED3 SPRY2 BCL2L11 HDAC9 CEACAM3 PLPP3 RREB1 IGF2BP2 FOXP2 CCND2 ZC3H12D OBSCN DST NEURL1 AZGP1 TLE1 RNF144B GRIFIN PGAP2 UBAC2 F5 SELP ACO1 CENPW OPTC TLR10 UNC45A GRK5 APOH FASLG CLEC16A AP2A2 OVOL1 BCL3 TMEM154 PCSK9 LINGO1 PTPRO KCNA1 PPFIA4 PDE3A SCAND3 ADAMTS3 MET ATP5F1E GFOD2 CMIP TBL2 NME5 FIGN PCDH18 C11orf21 WIPF1 DIP2B CDH16 FOXF2 GPR149 SLC4A10 FGD5 CATSPERB LDLR TRPM8 BCL11A MC4R ZFP36L2 F10 TSPAN8 PPARG KCNN3 SLC35E2B GPR20 ANTXR1 NFKBIL1 RARB CTNNA3 OGFRL1 DOT1L RGL3 CDK1 NCOR2 PRL RERGL SENP6 ZNF638 CCDC85C MICAL3 YPEL4 NOL4L SPAAR SDK1 HLA-DPB1 STIM2 MCCD1 SLC24A3 MTAP MECOM PPIF RORA RGS17 HOXA3 CFDP1 RYK IL1R2 ZHX3 HLA-DRA IL33 DBH IL20RA FBXO4 FGF9 ABCB10 ABO IRX1 JADE2 TNS1 EDN3 MICB PROCR IL7R MAT2A SDR9C7 EIF4B ITPR3 GMDS ZC3HC1 ARAP1 IRS1 TACC3 UBE2E3 YWHAG ZFAND2A
Column: EMS211760-supplement-Supplementary_tables.xlsx-ST2-Unnamed_2

Genes (40): C8B C4A PROC FGG C1S CPB2 A2M C8A C1QB SERPINA5 F2R F2 FGA C2 F11 SERPING1 C4BPA VWF F13B BDKRB1 F10 F12 C1QA KNG1 THBD KLKB1 C3AR1 BDKRB2 SERPINC1 C4BPB C1R C4B PROS1 C1QC FGB CFB F7 SERPINA1 F5 F3
Column: EMS211760-supplement-Supplementary_tables.xlsx-ST11-Unnamed_1

Genes (18): SERPINC1 F2R SERPING1 F5 PROS1 SERPINA5 A2M CPB2 C3AR1 F13B F2 PROC F3 THBD VWF F12 SERPINA1 KNG1
Column: EMS211760-supplement-Supplementary_tables.xlsx-ST12-Supplementary_Table_12_Associations_of_gene-specific_genetic_instruments_for_venous_thromboembolism_with_long_COVID

Genes (69): C1QA CFH FGA CD55 C4BPB F9 THBD PLAT C8B FGB PLAU C4B C1QC CD59 C2 CR1 C3 SERPINF2 C9 PROC MASP2 TFPI C6 MBL2 C5 CFB C1R CR2 SERPINC1 F2R VWF SERPINE1 CFD F8 SERPING1 PLG KNG1 C3AR1 CFI F2 PLAUR CD46 C1S BDKRB1 F10 F7 SERPINA5 C8A F5 F12 FGG SERPIND1 BDKRB2 C1QB F13B SERPINA1 C4A PROS1 KLKB1 A2M C4BPA C7 MASP1 C8G F11 F3 C5AR1 CPB2 F13A1
Column: EMS211760-supplement-Supplementary_tables.xlsx-ST17-Supplementary_Table_17_Coagulation-related_genes_queried_for_gene-specific_analyses; EMS211760-supplement-Supplementary_tables.xlsx-ST17-Unnamed_1

Paper: PMC7618558
